Paper: PMC7613636
Source: Rummagene, which extracts columns of genes from supplementary tables. Genes are given as human symbols even where the study used another organism, and not in the table's order.

Column: 10038_2022_1051_MOESM4_ESM.xlsx-Supplementary_Table_IV-Protein-Protein_Interaction
Caption: be in interacting partners within the biological process (Fig. 2C, D and Supplementary Tables **IV**)  Supplementary Table IV
Genes (67): ABLIM1 AGO2 ARID3A ASXL1 ATRX BBS7 BCL9 BIRC6 BPTF BRCA1 BRD8 BRWD1 CCNC CDH13 CDK7 CEP164 CEP290 CPAP CREBBP CTBP2 CUX1 ERBB4 FLT1 FOXD3 FOXI2 FOXK2 GATAD2B GLI2 GRHL2 GSN HDAC1 HDAC9 HECW1 HR IFIT3 IRF3 JAG1 KAT5 KAT8 LEF1 LHX6 MYBBP1A MYOCD NCOA1 NEUROG1 NKX3-1 NOTCH1 NOTCH4 PCNT PER2 PGR PPP1R12A RAB22A RNF213 RPS6KA3 RRP1B SMAD2 STAT3 STAT5A TCF7L2 TP53 TRIM27 ZNF107 ZNF174 ZNF324B ZNF438 ZNF587

Column: 10038_2022_1051_MOESM4_ESM.xlsx-Supplementary_Table_IV-Unnamed_1
Caption: be in interacting partners within the biological process (Fig. 2C, D and Supplementary Tables **IV**)  Supplementary Table IV
Genes (73): BRCA1 BRIP1 CDK7 CENPF CEP164 CEP89 CPAP CREBBP FES FOXD3 FOXK2 HDAC1 HDAC9 HECW2 HR IKZF2 IRF3 KAT5 KDR KIAA0586 LEF1 MCPH1 MCRS1 MED13L MYBBP1A MYBL1 NCOA1 NEK1 NEUROG1 NKX3-1 NOTCH1 NPAT NPHP3 NRIP1 NUFIP1 PAX5 PCNT PEG3 PFKM PGR PSEN2 RAB31 RPS6KA3 RRP1B RUNX1T1 SATB2 SMAD2 SMAD6 SP5 STAT3 STAT5A SUPT20H TCEA1 TCF12 TCF7L2 TP53 TRAK1 TRIM27 TRIM55 TTN WDR35 WWOX WWP2 ZBTB33 ZEB2 ZFPM1 ZMYM5 ZNF18 ZNF324B ZNF451 ZNF526 ZNF624 ZNF829

Column: 10038_2022_1051_MOESM1_ESM.xlsx-Supplementary_Table_I-Proteins
Caption: the population is smaller than expected [19]. Of those 222 genes, 69 have a pL**I**  Supplementary Table I
Genes (222): AASS ABLIM1 AGO2 AGRN AHRR ANGPTL4 AREL1 ARID3A ASB1 ASXL1 ATF6 ATMIN ATRX BATF2 BBS7 BCL9 BCLAF1 BIRC6 BPTF BRCA1 BRD8 BRIP1 BRWD1 CAMTA2 CBLC CCNC CD36 CD40 CDH13 CDK7 CENPF CEP164 CEP290 CEP89 CKAP2 CPAP CREBBP CTBP2 CUX1 DKK1 DNAJC3 DPF1 DSTYK E2F8 EBF2 ELF3 EPHB1 ERBB4 FBXO4 FES FLT1 FLT4 FOXD3 FOXI2 FOXK2 FXN GABPB1 GATA6 GATAD2B GLI2 GLIS3 GRHL2 GSN HDAC1 HDAC10 HDAC9 HECW1 HECW2 HELZ2 HERC5 HEXIM2 HOXA3 HR IFIT3 IFT56 IKZF2 INSRR INTU IRF3 ISX JAG1 KAT5 KAT8 KCTD13 KDR KIAA0586 KLF13 KLHL8 LEF1 LHX6 LIN9 LPIN2 LRP2 MAP3K3 MAP4K1 MCPH1 MCRS1 MED13L MKNK1 MLLT10 MYBBP1A MYBL1 MYD88 MYLIP MYOCD NAA16 NCOA1 NEK1 NEUROG1 NKX3-1 NME8 NOS1 NOTCH1 NOTCH4 NPAT NPHP3 NRIP1 NUFIP1 OS9 PARP9 PAX5 PCNT PEG3 PER2 PFKM PGR PHF10 POU4F1 PPP1R12A PRDM15 PRKCZ PSEN2 PTPRC RAB22A RAB31 RIPK3 RNF213 RPGR RPS6KA3 RRP1B RTF1 RUNX1T1 SATB2 SEC31A SIM1 SLC9A1 SMAD2 SMAD6 SNF8 SNX27 SP5 SRA1 SRY SSBP2 STAT3 STAT5A STK11 STX11 SUPT20H SUV39H2 TBC1D17 TBC1D22A TBX6 TCEA1 TCF12 TCF24 TCF7L2 TET1 TFR2 THOC6 TIMELESS TJP1 TMEM237 TNIK TP53 TRAK1 TRIM10 TRIM27 TRIM38 TRIM47 TRIM55 TSLIG3B TTN UNC93B1 USO1 VIPAS39 VRK1 WDR35 WWC2 WWOX WWP2 YEATS2 YME1L1 ZBTB20 ZBTB33 ZEB2 ZFPM1 ZKSCAN5 ZMYM5 ZNF107 ZNF174 ZNF18 ZNF211 ZNF213 ZNF224 ZNF226 ZNF274 ZNF324B ZNF335 ZNF343 ZNF407 ZNF436 ZNF438 ZNF451 ZNF526 ZNF587 ZNF598 ZNF624 ZNF808 ZNF829 ZSCAN16 ZSCAN5B

Column: 10038_2022_1051_MOESM5_ESM.xlsx-Supplementary_Table_V-Protein-Protein_Interaction
Caption: be in interacting partners within the biological process (Fig. 2C, D and Supplementary Tables I**V**)  Supplementary Table V
Genes (82): ABLIM1 ABLIM3 ACTR2 ACTR3 AHI1 ARL13B ARL3 AVIL B9D1 B9D2 BBIP1 BBS1 BBS2 BBS4 BBS5 BBS7 BBS9 CC2D2A CCDC28B CCDC57 CCDC66 CDC14A CEP131 CEP162 CEP164 CEP19 CEP250 CEP290 CEP89 CPAP DISC1 DRC2 DYNLL1 DYNLL2 EHD1 EHD2 EHD3 FAM161A FBF1 FLNA FUZ IFT122 IFT140 IFT172 IFT20 IFT25 IFT38 IFT43 IFT46 IFT52 IFT54 IFT56 IFT74 IFT80 IFT81 IFT88 INTU IQCB1 KIF3A MKS1 NEK1 NME8 NOTCH1 NPHP3 NUDCD3 OCRL OFD1 PCM1 PCNT PIBF1 RAB1A RAB23 RAB8A SCLT1 TCTN1 TCTN2 TEKT1 TMEM107 TMEM138 TMEM17 TMEM216 WDR19

Column: 10038_2022_1051_MOESM5_ESM.xlsx-Supplementary_Table_V-Unnamed_1
Caption: be in interacting partners within the biological process (Fig. 2C, D and Supplementary Tables I**V**)  Supplementary Table V
Genes (79): ACTR3 B9D2 BBS1 BBS2 BBS4 BBS5 BBS7 BBS9 CC2D2A CCDC57 CEP131 CEP162 CEP164 CEP19 CEP290 CEP89 CPAP DISC1 DYNLL1 DYNLL2 EHD3 EHD4 FAM161A FBF1 FLNA GSN IFT140 IFT172 IFT20 IFT25 IFT38 IFT43 IFT46 IFT52 IFT54 IFT56 IFT74 IFT80 IFT81 IFT88 INTU IQCB1 KIAA0586 KIF3A MKS1 NEK1 NME8 NOTCH1 NPHP3 NUDCD3 OFD1 PCM1 PCNT PIBF1 POC1B PTPN23 RAB1A RAB8A RAB8B RABL2B RPGR SCLT1 SNAP29 SSX2IP TCTN1 TCTN2 TCTN3 TEKT4 TMEM17 TMEM231 TMEM237 TMEM67 TTBK2 UBXN10 UNC119B WDR11 WDR19 WDR35 WDR90
